Paper: PMC12111371
Gene lists read by software from the paper's tables and supplementary files (Rummagene). Names were converted to human gene symbols, whatever the organism studied; row order is not kept.

Column: ijms-26-04608.nxml-Table_1-Gene_Target
Genes (10): AIP, CCNA2, CCNB1, CDC25A, HMGA2, PCLAF, PLAG1, PTEN, PTTG1, SOX5
